Paper: PMC10588787
Source: Rummagene, which extracts columns of genes from supplementary tables. Genes are given as human symbols even where the study used another organism, and not in the table's order.

Column: jjad052_suppl_supplementary_table_s3.xlsx-Tabelle1-SYMBOL; jjad052_suppl_supplementary_table_s4.xlsx-Sheet1-SYMBOL
Caption: human colitis tissue samples publicly available via ArrayExpress were analysed. 49,50 As demonstrated in **Supplementary Table S3**  Click here for additional data file
Genes (54): ACOX1 ACSF2 AIF1 ANGPTL2 APCS AQP1 BTK C2 C3 CD40 CD79A CEACAM7 CFI CLCA1 COL1A1 COL4A2 CSRP2 ECI2 EFEMP1 ELANE FBLN5 FGL2 FN1 GBP2 GREM1 IFI16 IL1RN ISG20 LIMS1 LSP1 LTF LYZ MFGE8 MGAT1 MUC12 MX1 MXRA5 PDGFRA PDGFRB PECAM1 PLA2G2A PRTN3 PTPRC PXDN REG4 SERPINB5 SERPINB8 SLC26A2 SLC4A4 TIGAR TNC UGT1A8 UGT2A3 VCAM1

Column: jjad052_suppl_supplementary_table_s2.xlsx-PLASMA_PROTEINS_act_vs_con-SYMBOL; jjad052_suppl_supplementary_table_s2.xlsx-PLASMA_PROTEINS_rem_vs_con-SYMBOL; jjad052_suppl_supplementary_table_s2.xlsx-PLASMA_PROTEINS_rem_vs_act-SYMBOL
Caption: relevant clinical parameters normalised as listed in Table 1 and documented in Supplementary Figure **S2**  Click here for additional data file
Genes (193): A1BG A2M ACTB ACTG1 ACTN1 ADIPOQ AFM AGT AHSG ALDOA AMBP APCS APOA1 APOA2 APOA4 APOB APOC2 APOC3 APOC4 APOD APOE APOH APOL1 APOM ATRN AZGP1 BCHE BTD C1QA C1QB C1QC C1R C1RL C1S C2 C3 C4A C4B C4BPA C4BPB C5 C6 C7 C8A C8B C8G C9 CA1 CALML5 CD14 CD5L CFB CFD CFH CFHR1 CFHR2 CFHR4 CFI CFL1 CLEC3B CLU CNDP1 CNTN1 COMP CP CPB2 CPN1 CPN2 CPNE2 CRP CRTAC1 CST3 DCD DMBT1 DSG1 DSP ECM1 EFEMP1 ENO1 F10 F11 F12 F13A1 F13B F2 F5 F9 FABP5 FBLN1 FCN2 FCN3 FERMT3 FETUB FGA FGB FGG FLNA FN1 GAPDH GC GPLD1 GPX3 GSN GSTP1 HABP2 HBA1 HBB HBD HGFAC HP HPR HPX HRG HSPA5 HSPB1 IGF2 IGFALS IGLL1 ITGA2B ITGB3 ITIH1 ITIH2 ITIH3 ITIH4 JCHAIN JUP KLKB1 KNG1 LBP LCAT LGALS3BP LOC102724971 LPA LRG1 LUM LYZ MASP2 MMRN1 MYH9 ORM1 ORM2 PDLIM1 PFN1 PGLYRP2 PIGR PKM PLEK PLG PLTP PON1 PPBP PPIA PRDX2 PRG4 PROC PROS1 PTGDS PZP QSOX1 RBP4 S100A9 SAA1 SAA4 SELENOP SERPINA1 SERPINA10 SERPINA3 SERPINA4 SERPINA5 SERPINA6 SERPINA7 SERPINC1 SERPIND1 SERPINF1 SERPINF2 SERPING1 SHBG STOM TAGLN2 TF TGFBI TLN1 TPM4 TTR TUBA1C TUBA4A TUBB TUBB1 VCL VTN VWF WDR1 YWHAZ
